Source: Rummagene, which extracts columns of genes from supplementary tables. Genes are given as human symbols even where the study used another organism, and not in the table's order.

Genes (12): AAK1 CELSR2 GATM IDS MAPT PCSK1 PDE8B PDLIM5 PUM2 SNCA SPP1 TUBA1A
Column: v1.xml-Table_1-Gene

Paper: PMC4108341
